Paper: PMC4207579
Gene lists read by software from the paper's tables and supplementary files (Rummagene). Names were converted to human gene symbols, whatever the organism studied; row order is not kept.

Column: ijn-9-4829.pdf-16-Unnamed_0
Genes (6): ARB2A CCNG2 GADD45A MCM6 MKI67 SMC1A

Column: ijn-9-4829.pdf-16-Unnamed_1
Genes (6): ATF3 ERBB3 IGFBP3 IGFBP6 MRE11 NASP
